Source: Rummagene, which extracts columns of genes from supplementary tables. Genes are given as human symbols even where the study used another organism, and not in the table's order.

Genes (32): STAT5B, IL10, STAT5A, CD68, PTGS2, KIR3DL2, STAT6, STIM1, CCR8, KIR2DL4, STAT4, MS4A4A, IL17A, STAT1, HLA-DQB1, CD2, KIR3DL1, GZMB, CSF1R, CTLA4, CD8B, CD79A, IRF5, IL13, VSIG4, CD3E, KIR2DS4, HLA-DRA, KIR2DL3, HLA-DPA1, LAG3, KIR3DL3
Column: BMRI2022-2592962.nxml--Description
Caption: T cells, TAMs, M2 macrophages, Th1 cells, and T cell exhaustion, especially in ACC (**Table 2**)  Correlation analysis between MMP-9 and related genes and markers of immune cells of TCGA database (the P values are indicated as ∗P < 0.05, ∗∗P < 0.01, and ∗∗∗P < 0.001)CorCD8+ T cellCD8BT cell (general)CD3ECD2B cellCD79AMonocyteCSF1RTAMCD68IL-10M1 macrophageIRF5PTGS2M2 macrophageVSIG4MS4A4ANeutrophilsITGAM (CD11b)Natural killer cellKIR2DL3KIR2DL4KIR3DL1KIR3DL2KIR3DL3KIR2DS4Dendritic cellHLA-DQB1HLA-DRAHLA-DPA1NRP1 (BDCA-4)CD1C (BDCA-1)ITGAX (CD11c)Th1STAT4STAT1IFNG (TNF-γ)TNF (TNF-α)Th2STAT6STAT5AIL-13TfhIL-21Th17IL-17ATregCCR8STAT5BT cell exhaustionPDCD1 (PD-1)CTLA4LAG3HAVCR2 (TAM-3)GZMB

Paper: PMC8844435
